Paper: PMC12833003
Gene lists read by software from the paper's tables and supplementary files (Rummagene). Names were converted to human gene symbols, whatever the organism studied; row order is not kept.

Column: fphar-16-1672854.nxml-TABLE_2-Gene
Genes (5): IL1B CXCL8 IL6 GAPDH MT-CO2
